Paper: PMC4021325
Source: Rummagene, which extracts columns of genes from supplementary tables. Genes are given as human symbols even where the study used another organism, and not in the table's order.

Column: srep04983-s1.xls-Sheet1-Supplemental_Table_1_List_of_genes_among_treatments_n_79_CATSKL_CATSKL_ADDL_ADDL
Caption: Supplementary InformationSupplementary Table 1
Genes (77): JAM2, SOX10, SALL3, BTBD17, FABP7, S100B, VSIR, CFAP52, RGCC, SLC32A1, ENTPD2, VAMP8, TMEM100, APOE, NDRG2, IGF1, PLD1, SPP1, SLC1A3, GJA1, SCRG1, EFS, NCAPH, PLEKHD1, MGST1, VCAM1, KANK1, MCM3, MLC1, SELENOP, ARX, CYP2J2, ADAMTS9, S1PR1, ACADL, GPR37L1, CTSH, CYP4F8, TIMELESS, ZCCHC24, CDCA7L, ASIC4, ITGB5, FAM89A, NTRK2, RREB1, S100A16, MYO6, SMPDL3A, SALL1, SPARCL1, PDPN, TOP2A, MSX1, CSPG4, CENPT, SERINC5, NXPH1, CSF1, PRODH, FRAS1, CHD2, TXNIP, UBE2T, PPIC, CDK14, CDK2, MEIS1, C1QL1, NFE2L2, APOC1, GSTA2, CHST7, MDFIC, SDC4, TCF7L2, RRM2

Column: srep04983-s1.xls-Sheet1-CATSKL_425
Caption: Supplementary InformationSupplementary Table 1
Genes (357): NFE2L2, PIWIL2, MED21, KIFC1, SLC8A1, KRT18, SALL3, KRTAP10-1, SKA1, RNF141, CTDSPL2, RANBP2, DLK1, CPEB4, CHST7, CD55, NEDD1, ST8SIA4, CKS2, WAPL, KLHL41, NRXN1, TGM4, TAS2R10, SP110, ENPP2, SLC35D3, GSTA3, SFRP2, WNT6, ENTPD2, TOP2A, MPC1L, ADAMTS9, SLC12A1, PLAG1, CYP4F2, DUXA, APPL2, CAPN13, IRS1, CSF1, MIB1, ARG1, OPN4, ANKRD26, SEMA3D, PRSS23, PLLP, MGST1, ITGB5, KANK1, TIMELESS, CTSH, ANGPTL4, CACNG5, SLC32A1, TLR6, S100A16, IGF1, TMEM176B, RFX5, TXLNB, NDRG2, ISG20, CFAP52, SOX10, SLC25A18, CERS6, KRTAP4-3, FGF5, FANCL, SEPTIN8, TANC2, G6PC1, NR4A3, LYPD8, AXIN2, TTC36, IL11RA, ARHGAP11A, CA8, SUSD3, RAB13, AGPS, CDK2, CD2AP, POGK, UNC13A, SFRP4, RAMP3, PDPN, RAPGEF6, PHC3, NOD1, IL24, APAF1, ASIC4, PRKAR2A, ANKLE2, MCM3, MYLK, NHERF1, SLC11A1, C7, DDC, TCF7L2, AXL, PRKCD, CORT, SLC1A3, GRHL2, EFS, NOS1, DYNLT5, GSTA2, PNO1, TBC1D5, FMO1, SMPDL3A, CYP2J2, SERINC5, PRIMA1, TAS2R20, KIF18B, MBNL1, RGCC, PDZD8, UBE2T, OR10X1, PLPPR5, ACACA, DPP4, CALCA, PMEL, TGIF2, APOD, CRTAP, PYROXD2, ERG, CCDC125, ZCCHC24, ACADL, FCER1G, PLD1, TTK, TSPAN12, PDS5A, GARIN4, TWIST1, AIF1, LRRIQ3, DCAF17, SLC15A2, HOXA13, PPIC, CD1D, MDFIC, NOS1AP, TSNAXIP1, NCAPH, PLPP3, SLAMF9, CRYAB, SLK, PLAUR, SLC16A8, CYP4F8, CCDC8, CXCL16, ATM, CNOT6L, TMEM229A, CCN2, CCNB2, VEGFA, DCC, ARHGAP18, UNCX, OPN1SW, RAC2, SRSF1, SELENBP1, CHD2, MEIS1, PIK3CA, SLCO1C1, CYBA, PRC1, GRIK1, SLC20A2, TUBA1A, CENPT, N4BP2L1, ECE1, MLC1, MARCHF3, ADAM23, S100B, JAM2, SLC39A14, DEPDC1B, GRAMD2B, MAGEB6, OAS2, CRH, CEP72, TBR1, MX1, SCRG1, ENPP1, SLC30A3, OR4K5, GPR63, PAPSS2, GUCY1A2, CDC14A, NUDT7, TRIM47, LASP1, MC4R, FZD2, C1QL1, SAMD9, ASF1B, MYO6, SHCBP1, DEGS2, FMR1, CYTIP, IGSF1, CNNM1, EIF2AK2, CSPG4, FIBIN, STOX2, WIPF1, VAMP8, S1PR1, APOE, MAGEB3, GINS1, PTPN13, SYCP2, FRAS1, PRM2, MMP13, VCAM1, GPR37L1, TMEM100, SPN, NTRK2, ZNF624, KIAA0232, RPGRIP1L, SELENOP, LIMD1, FOXA2, GPR183, VSIR, TNC, GDAP1, GRIK4, IQGAP1, SPP1, MYH1, ERC1, SPARCL1, METRN, LRRC7, MCU, SLC13A3, ARX, WNT16, PLEKHD1, CMYA5, LCORL, EMP1, LPGAT1, ADGRE1, RREB1, MYH8, KIF11, PDGFRA, ZC3H13, MAOB, FGF21, CDK14, PRKACB, FAM89A, CCDC175, ANKRD66, APOC1, TMEM178B, CD99L2, PNMA8A, CAV1, HLA-B, SDC4, FABP7, TAGLN2, TMEM52B, HDAC4, NPY, GAREM2, PLEKHG1, CHIA, DLX5, HMOX1, PLCD1, ERC2, SEMA5B, MTMR10, PAX3, CPT1A, COL14A1, ZNF445, BTBD17, ADCYAP1R1, KIF20B, RRM2, C5, AADAT, C3, NXPH1, SSH2, TNRC6B, PRODH, PTPN6, OR2T1, HMG20A, CDCA7L, AGO4, GJA1, GULP1, GAS2, COL1A1, ITIH3, ZBTB38, MAP3K3, ID1, SLC18A1, SCN8A, NAAA, KCTD16, CARF, KIF16B, RLBP1, EARS2, OR1F1, DCLK3, SALL1, NRARP, TXNIP, RIMS2, PCDHGA11, MSX1

Column: srep04983-s1.xls-Sheet1-CATSKL_ADDL_336
Caption: Supplementary InformationSupplementary Table 1
Genes (313): CDKN1C, TMEM229A, NRARP, SPARC, SOX2, TMEM178B, EDEM3, NXPH1, SHPK, OLIG1, MGP, FAM89A, IQGAP1, SIK1, CCNB1IP1, PMP2, CDCA7L, SOX8, TFAP2E, MLC1, ZC3H13, HSPB8, S100B, SPC25, ANKLE2, OLIG2, GFAP, PNP, LAPTM4B, FKBP10, ASPM, NQO1, RASSF4, SLK, GUCY1A2, A2M, CENPQ, CROT, S100A16, PDGFRA, SELENOP, PLP1, TRIM47, FRZB, EDNRB, MMP14, C7, CTSH, BMP7, SDC4, FANCL, S100A4, BDH2, COL16A1, EFS, SMPDL3A, F3, TMBIM1, ABHD3, CKAP2, APOD, UBE2T, MYBL2, LRRC7, SLC44A1, CFAP52, SELENBP1, ERBB2, SLC1A3, RABGAP1, PLD1, CYP4F12, PCLAF, SLC6A1, ASIC4, IGSF1, SAMD9, MYO6, PMEL, ALDH1L1, RGCC, TXNIP, WNT6, PPM1K, FAM181B, CMTM5, NUSAP1, SPP1, TRAF3IP2, EPHA3, C3, SUCLG2, GSDMD, MN1, PRC1, SALL3, KNSTRN, QKI, NKAIN4, NR3C1, SLC15A2, AQP4, MEIS1, KIF18B, RRM2, METRN, TPX2, GULP1, MSX1, APOE, GATM, PON2, CHD2, SCRG1, BMP4, ZCCHC24, NDE1, FRAS1, STAT1, ARHGAP18, MFGE8, WIPF1, NOTCH1, CENPT, INHBA, DPYSL3, ACADL, GSTA2, VCAM1, SLC32A1, SAMD9L, CYP2J2, HES5, PLCD1, IFI44, CPEB4, SALL1, PDS5A, SLCO1C1, ARG1, TIMELESS, BCAS1, IGSF11, TTK, GAL3ST1, PIMREG, ADGRE1, NTRK2, LIMS2, GJA1, SERINC5, RREB1, SFRP2, CSF1, AJUBA, CCNA2, PDPN, PBK, PTTG1, PLPP3, AADAT, DDIT4L, NFE2L2, CKS2, CERS6, EPB41L2, BTBD17, ATP1A2, DHRS4, MCM3, SEPTIN8, MYH8, ARHGEF19, TLR6, DMRT3, AOX1, GPR37L1, G0S2, TRIL, TACC1, ISG20, CAV1, KCNE5, ENTPD2, VSIR, HTRA1, TLE6, CSPG4, CDKN2C, CNP, CHST7, PLEKHB1, FGFRL1, PAPSS2, CCNB1, RAD51, NRIP1, PYROXD2, CASP6, NEDD1, GADD45G, MDFIC, C4orf50, AMPD3, S1PR1, ANGPTL4, ARX, ECI1, TNS1, PIK3CA, CYP4F8, C1QL1, CXCL14, RASSF3, SP110, MYO9A, CPT2, SLC35D3, AGT, UNC13A, SPARCL1, CRH, TCF7L2, TNS3, MAG, SLC38A3, CORT, CDCA3, CTNND1, SHOC2, ZNF23, ZBTB38, SLC13A3, APOC1, CYBA, TEAD2, LPGAT1, CPT1A, PLEKHD1, OAF, GAREM2, GSTA3, ITGB5, IRX1, SEMA3E, TOP2A, ENPP2, FMO1, FOXE1, TSPAN12, GAMT, SHCBP1, ACACA, CBS, S100A1, TMEM100, ADAMTS9, CDK14, MYH1, LTBR, NCAPH, XPO6, CYP7B1, VAMP8, PRKACB, HMOX1, GRAMD2B, HCN4, PNLIP, GAD1, NIM1K, MMP2, ADM, PLXNB3, CAV2, ASF1B, SOX10, NPAT, APLN, CARTPT, VEGFA, PRODH, DLGAP5, RAC2, HTR1B, SLC7A10, ID1, DECR1, KIF11, PRKAR2A, ANXA1, PPIC, PLAAT3, SPAG5, CDK1, CDHR1, BCAN, FZD2, SLC38A7, FABP7, OLFML3, LNPEP, PTPN13, MGMT, OLFML1, NDRG2, KANK1, MGST1, IGF1, JAM2, CDK2, APPL2, ACSS1

Column: srep04983-s1.xls-Sheet1-ADDL_CATSKL_135
Caption: Supplementary InformationSupplementary Table 1
Genes (111): OLFML2A, GRAMD2B, MYO10, DUXA, PENK, DAB2, ROBO1, OAS2, MTF1, GFAP, KIF18B, MAS1, GPC3, GPR50, VIPR2, LDHC, EGR2, CNKSR1, FASLG, ELK4, CDC14A, F5, OR6C68, PTPN13, MYH1, PTPN6, APOC2, CORT, HTRA1, TAGLN2, WNT16, CYBA, NRL, PAX3, GPR18, NCEH1, PDE4B, CHRDL1, PDYN, ST3GAL1, HLA-B, PRC1, AIF1, ARG1, KRIT1, FBXO36, LFNG, HTR2B, PCOLCE2, CKMT2, IL1A, MRPL50, CXCL2, NOS1AP, PRSS8, AMY2A, C7, FOXO4, COL1A1, MGAT4C, RAC2, MYH8, AEBP1, ADAMTS15, CAV1, DICER1, ASB15, KIF11, PDGFB, CCL25, NPL, HMX3, CRH, LILRA6, CALCR, BHLHE40, ACSM3, CNR1, CA8, ADRA1D, ADGRE1, LPL, KLF2, HMOX1, ANXA3, PPFIBP2, MYLK, PREX2, GTF3C3, MAGEB3, ZNF385A, PTHLH, C3, MS4A8, SP110, SLC12A1, ASB2, SHCBP1, ABRA, NRARP, MORC2, CHDH, LRG1, PDGFRA, SLC11A1, MTARC1, RAB1B, HOXB13, SLAMF9, MMP13, IL1B

Column: srep04983-s1.xls-Sheet1-ADDL_430
Caption: Supplementary InformationSupplementary Table 1
Genes (391): ARL4D, MCOLN3, UTP15, ADAMTS9, PDE12, GRTP1, TOP2A, NTRK2, SEMA3E, MYBL2, OR2D2, GRP, ZBTB3, GJA1, CBFA2T2, CDHR1, GRM1, PPIC, OLFML3, SEC16B, CRYAB, CIDEA, DUSP1, RRM2, LOXL1, IER5, SCRG1, PON2, CFAP52, TNS1, GFRA1, PPP1R3C, DECR1, SELENOP, AGTR1, SALL1, NAPRT, LYNX1, CDCA3, NDE1, EGFR, ASIC4, CDCA2, GPRC5A, PLCB4, CAND2, SUCO, APOA2, LHX6, EMP2, EVI2A, PNOC, OSBPL5, CYP4F8, IGSF11, TAC1, VCAM1, SOX10, EGR4, SPARC, MTMR12, STARD5, UAP1, BIRC5, CYBA, NMU, GALNT7, MMS22L, APOC1, SLC32A1, NSD1, SDC4, PYGL, SLC35G2, MYO6, GRAMD2B, CLDN5, LUM, COL6A1, CH25H, ACADL, TUBA1A, MCU, CPT2, PTPN13, ADM, FASLG, CYB5R1, ELMOD2, CCNA2, CDKN1C, LDLR, TXNIP, NFE2L2, SIK1, NDRG2, PCLAF, IL6R, MMP12, SERINC5, ZFTA, LRRTM4, CDK2, EFS, KNSTRN, PERP, MDFIC, CMYA5, NCAPH, RADX, HTR1B, COL16A1, VSIR, UBE2T, KIF27, PLEKHD1, ENTPD2, S1PR1, MGST1, KCTD4, FOSL1, TNFRSF12A, ANGPT1, HRH4, GADD45G, F12, CTSH, IGFBP2, GPSM1, ST8SIA1, SARDH, EPHA3, TSPAN9, PCGF5, DEPDC1, ST6GALNAC3, SLC1A3, NAB1, KANK1, SNX15, CSF3, MEIS1, SH3BP4, ADCYAP1, G0S2, S100A1, GRID1, GRIN1, SALL3, CSF1, C1QL1, KCNC2, THBS2, ADAMTS1, SMPDL3A, NOD1, UCN, NR3C1, APOE, CLIC1, KCNAB1, MAML1, PRSS27, GPR22, POU1F1, ITGB5, ARC, ATP1A2, TCF7L2, SLC22A3, SPAG7, ASPM, MCM3, SLCO4C1, FCER1G, MGST2, SULF2, EDNRB, TNS3, CORIN, CAPN5, NES, SPARCL1, IQUB, MYD88, SLC40A1, EMP1, SERTAD1, F2, ISM1, CSPG4, CD302, ZCCHC24, GAMT, PKIB, MMP14, OR8B12, TMEM243, SERPINB2, BCAS1, HMGA1, DIRAS2, ALDH1L1, SLC7A9, LTB4R2, MUSTN1, VAMP8, NRN1, CREM, GXYLT1, OLIG2, BTBD17, BCAN, MYLK, ARPP21, NOTCH1, RRAD, TIMP4, PRODH, SLC38A3, CBS, CDT1, GFAP, GALR1, ITGBL1, FRAS1, SYT10, FAM181B, CXCL14, VEGFD, BMP3, TEAD2, TMEM100, PAX3, CROT, MLC1, CXCR4, VCL, MEPE, TMC5, SEMA7A, CCDC8, GCNT1, NGFR, POU4F3, MT1H, KIFC1, PDGFB, TM4SF1, CASP12, GAL, CHD2, RAB20, TIMELESS, RGCC, ARX, PLOD1, SLC1A2, TMOD1, CRHR1, FABP7, OTOR, ANKRD33B, IGF1, C7, PDGFRA, CRH, SOX2, PRC1, SEPTIN8, GPR37L1, CENPT, SLC7A10, FAM89A, RGS2, SLC27A5, TFAP2E, AGT, S100B, TCF15, PLAAT3, TNFRSF11B, PLD1, LTBR, FBXO36, NT5DC2, MXRA8, PDGFRB, ZNF219, NXPH1, SPINT1, IRX1, A2M, CBX6, ZFHX4, PCSK6, DEGS2, TRIL, MMP17, C3, UGT1A6, NUP98, SYN3, ITGA8, PNMA3, ARHGEF9, KCTD8, USP53, AFP, MORN5, SYNGR2, ECI1, ARHGEF19, ST14, PDPN, MRE11, ACSS1, SOX8, HTR2C, CDCA7L, NRARP, GUCA2B, REM2, SS18, ABHD14B, HMOX1, SLAMF9, MAN1A1, SERPINH1, FOXA2, HTRA1, OLIG1, SHANK2, NPAS4, CHST7, ASPG, GBP5, RETN, DDIT4L, KIF18B, DDR2, SH3BP5L, GSTA2, SUCLG2, RAD51AP1, SP110, ARRDC2, EGR2, AQP4, MMD2, DRD2, ALKAL2, ETV4, IRS1, APLN, NMBR, SPP1, CMTM5, SAMD9L, GPKOW, TMEM200A, CYP7B1, JAM2, CYP4F12, MSX1, DOCK7, PTPN22, CDK14, PPM1L, INHBA, NRAP, KIF11, C4orf50, FOSL2, AGRP, TGFBI, GFRA2, SLC6A1, QKI, RREB1, STAT1, CDC20, UTP20, NQO1, C5, CYP2J2, CDK1, S100A16, CSRNP1, ARHGAP24, ESPL1
